Source: Rummagene, which extracts columns of genes from supplementary tables. Genes are given as human symbols even where the study used another organism, and not in the table's order.

Genes (51): PPARG, RXRA, VWF, FN1, VEGFA, APOE, CSF2, TNC, IFNG, ENG, CCL2, LIF, SPP1, COL3A1, PPARA, FABP3, MSR1, IL3, CCN2, SERPINB2, LAMA1, NR1H3, LDLR, PTGS1, APOA1, THBS4, ELN, LPL, FGF2, PPARD, PDGFB, IL4, CCL5, LPA, MMP3, MMP1, PDGFRB, ACE, ABCA1, SERPINE1, IL1A, IL2, PDGFA, FGA, PLIN2, IL5, IFNAR2, APOB, NPY, HBEGF, ITGA2
Column: 12950_2021_Article_277.nxml--Gene
Caption: atherosclerosis transduction in HUVECs after being exposed to the DHA, Insulin, and Pal (Table **1**)  PCR array analysis of genes participating in atherosclerosis in HUVECs after being exposed to DHA, Insulin and PalFold changeFGAITGA2LPASERPINE1APOA1APOBAPOECOL3A1ELNENGLPLNPYPDGFAPDGFBPDGFRBVWFACESERPINB2MMP1MMP3FN1PLIN2CCL2CCL5CSF2CTGFFGF2HBEGFIFNAR2IFNGIL1AIL2IL3IL4IL5LAMA1LIFSPP1THBS4TNCVEGFAABCA1LDLRFABP3PPARAPTGS1MSR1NR1H3PPARDPPARGRXRA

Paper: PMC7890865
